Source: Rummagene, which extracts columns of genes from supplementary tables. Genes are given as human symbols even where the study used another organism, and not in the table's order.

Genes (5): C5 C2 C4A C6 C3
Column: ijerph-18-05085.nxml--Panel_I_Testing_for_Convergence

Paper: PMC8151898
